Paper: PMC5106529
Source: Rummagene, which extracts columns of genes from supplementary tables. Genes are given as human symbols even where the study used another organism, and not in the table's order.

Column: mmc3.xlsx-Antibodies-Antigen
Caption: protocol using denaturing buffer elution. Detailed protocols are provided in Supplemental Experimental Procedures and **Table S3**  Table S3. Detailed Information of Materials and Reagents, Related to All Figures
Genes (8): MAP2, TUBB3, CREB1, SOX4, NEUROD4, RBFOX3, GAPDH, NEUROD1
